Paper: PMC9617877 (part 4 of 5)
Gene lists read by software from the paper's tables and supplementary files (Rummagene). Names were converted to human gene symbols, whatever the organism studied; row order is not kept.

Column: 41467_2022_34179_MOESM7_ESM.xlsx-Supplementary_Fig_3a-Unnamed_1
Genes (1290): ABAT, ABHD15, ABHD18, ABR, ACSF3, ACTMAP, ACTR3B, ACTRT3, ADAM8, ADAMTS6, ADCY1, ADCY7, ADPRH, ADPRM, AFAP1L1, AFAP1L2, AFF3, AGAP2, AGAP6, AGO4, AGPAT4, AHRR, AK5, AK6, AKAP6, ALPK1, ALPK2, ALPK3, ALS2CL, ALX4, AMIGO1, ANKDD1B, ANKEF1, ANKHD1-EIF4EBP3, ANKMY1, ANKRD1, ANKRD23, ANKRD26, ANKRD31, ANKRD33B, ANKRD34A, ANKRD44, ANKRD6, ANKS1A, ANO1, ANTXR2, AP3B2, AP3S2, AP5S1, APLF, APOBEC3D, APOBEC3F, APOL3, APPBP2, ARHGAP25, ARHGAP28, ARHGAP31, ARHGAP35, ARHGEF17, ARHGEF9, ARMC7, ASAP2, ASB2, ASF1B, ASIC2, ASPM, ASPRV1, ASTN2, ASXL2, ATF7, ATG4C, ATP10B, ATP10D, ATP6V1E2, ATP7B, ATPSCKMT, AVIL, B3GALT1, B3GALT2, B3GALT5, B3GALT6, B4GALT6, BACE1, BAHCC1, BAZ1A, BAZ2B, BBS12, BCL2L2, BEGAIN, BFSP1, BICRA, BICRAL, BIN3, BIRC3, BLACAT1, BLOC1S5, BLTP3A, BMAL2, BMP8B, BNC1, BNC2, BRCA1, BRCA2, BRCC3, BRD3, BRI3BP, BRINP2, BRME1, BTBD8, BTN2A2, C10orf90, C12orf60, C14orf132, C19orf44, C1RL, C1orf74, C22orf23, C2CD2, C2CD5, C2orf42, C3orf18, C3orf70, C6orf163, C6orf47, CABLES1, CABYR, CACNG8, CALML4, CAMKK2, CAPN14, CARD8, CARF, CARNMT1, CASP8, CASP8AP2, CAV1, CAVIN4, CBFA2T2, CBX6, CBX7, CCBE1, CCDC125, CCDC14, CCDC144A, CCDC146, CCDC30, CCDC33, CCDC61, CCDC71, CCDC81, CCDC92, CCDC97, CCDC9B, CD101, CD1D, CD200, CD226, CDC42EP1, CDKL1, CDON, CEACAM1, CEACAM19, CELSR3, CENPB, CENPI, CENPQ, CEP19, CEP57L1, CES2, CFAP263, CFAP418, CFAP44, CFAP97, CHAF1A, CHD9, CHRM1, CHRNA10, CHST1, CHTF8, CHURC1, CIITA, CILK1, CIMIP2C, CLCN3, CLCN4, CLHC1, CLIP1, CLMP, CLOCK, CLPSL1, CLSTN3, CMTM1, CNOT10, CNR1, COL8A1, COLGALT2, COLQ, COQ5, COQ8B, CORO2A, CORO2B, COX15, CPEB3, CPSF2, CPT2, CRACD, CREB1, CREB3L4, CREB5, CRK, CSGALNACT1, CSNK1G1, CTIF, CTNS, CTXND1, CUBN, CUTC, CXCR5, CYB5R5, CYBRD1, CYP2E1, CYP2U1, DAAM2, DACH1, DBF4B, DCAF10, DCAF4L1, DCAF7, DCAKD, DCBLD2, DCP1B, DDIT3, DEMA1, DENND11, DENND2A, DENND4B, DENND6A, DEPDC1, DEPDC4, DEPTOR, DFFA, DGCR2, DGKG, DGKI, DHRS3, DHTKD1, DHX32, DIPK1A, DIS3L, DISC1, DIXDC1, DKK2, DNAAF8, DNAH2, DNAJA3, DNAJB5, DNAJC14, DNAJC16, DNAJC18, DNAL4, DNASE1, DNHD1, DOCK10, DOCK3, DOLK, DOP1A, DRC10, DRC3, DRP2, DTWD1, DTX3L, DUS2, DUSP16, DZANK1, E2F5, E2F8, ECM2, EDEM3, EDNRA, EEF1AKMT1, EEF2KMT, EEFSEC, EFNA4, EFR3B, EGFR, EHHADH, EIF4EBP2, ELF4, ELMOD2, ELMOD3, ELOVL2, ELOVL6, EMG1, EML1, EML5, ENOX1, ENOX2, ENTPD1, EPHB1, EPM2A, EPN2, EPOR, ERCC4, ERICH1, ERVMER34-1, ESAM, ETFBKMT, ETV5, EVI2A, EVI5L, EXD3, EXOC6, EYA1, EYA3, EYS, F2RL2, FADD, FAF2, FAHD1, FAM111A, FAM114A1, FAM120AOS, FAM120B, FAM120C, FAM161A, FAM167A, FAM184B, FAM186B, FAM20C, FAM219A, FAM228B, FAM53A, FAM53B, FAM78B, FAM86B1, FANCF, FASTKD1, FBXL18, FBXL4, FBXO10, FBXO28, FBXO32, FBXO36, FBXO38, FBXO48, FGF1, FGF12, FGF14, FHAD1, FHOD3, FIZ1, FKRP, FLACC1, FLRT2, FMNL3, FRK, FRMD4A, FRMPD4, FSAF1, FSIP2, FSTL5, FYB1, FYCO1, GABPB1, GABRB3, GBGT1, GDPGP1, GEMIN7, GEMIN8, GEN1, GGA3, GGPS1, GID4, GIMAP2, GJA5, GLI2, GLRB, GLT8D1, GNAL, GNB1L, GOLGA1, GOLGA3, GOLGA5, GOLPH3L, GOPC, GPANK1, GPR135, GPR157, GPR19, GPR39, GPR63, GPR75, GRAMD2B, GRAMD4, GRAP2, GREB1, GREB1L, GRID2, GSE1, GTPBP10, GTPBP2, GUCY1A2, GVQW3, H4C9, HABP4, HAL, HARBI1, HAUS6, HAUS7, HCN1, HDAC4, HDAC9, HEATR5A, HECW1, HECW2, HEMK1, HEMK2, HFM1, HHIPL2, HIP1, HIPK2, HIRA, HLCS, HMG20A, HMGA2, HMGXB4, HOMEZ, HOXA2, HRH1, HRK, HSD17B1, HSPA12A, HSPA1L, HVCN1, IDI2, IDNK, IFNE, IFNLR1, IFT70A, IFT81, IGIP, IL17RA, IL17RB, IL17RD, IL18R1, IL20RB, IL22RA1, IL7, IL7R, ILDR2, INKA2, INPP5D, INSYN2B, INTS3, INTU, IQCH, IQSEC1, IQUB, IRAK1BP1, IRAK2, IRAK4, IRF2, IRF9, IRX6, ISM1, ITPRIPL1, JAGN1, JAZF1, JDP2, JHY, JPH1, KAT14, KATNAL2, KATNIP, KAZN, KBTBD11, KCNAB3, KCNG1, KCNH1, KCNH3, KCNJ10, KCNK3, KCNMB4, KCNN3, KCNQ4, KCNQ5, KCTD18, KCTD20, KCTD21, KDM4D, KIAA0040, KIAA0753, KIAA0825, KIAA1143, KIAA1217, KIAA1614, KIAA1671, KIAA1755, KICS2, KIF14, KIF24, KIF26B, KIF27, KLF15, KLF7, KLHDC10, KLHL22, KLHL26, KLHL27, KLHL29, KLHL3, KLHL36, KLHL42, KLRG1, KMO, KNSTRN, KNTC1, KRABD5, KRCC1, KREMEN1, KRIT1, KSR2, LACC1, LASP1NB, LAT2, LBHD1, LCA5, LCA5L, LCAT, LDAH, LDLRAD4, LEAP2, LEMD1, LENG1, LETM2, LETMD1, LIAT1, LIMCH1, LIN52, LIN7A, LINGO2, LMAN2L, LMBRD2, LMCD1, LMLN, LMTK1, LNP1, LPAR2, LRFN3, LRIF1, LRRC20, LRRC39, LRRC4B, LRRC7, LRRC8D, LRRK1, LRTM3, LRTOMT, LYG1, LYPD6, MACROH2A2, MAML2, MANEAL, MAP10, MAPK13, MARCHF1, MARCHF4, MARK4, MAST4, MASTL, MAVS, MBTD1, MBTPS2, MC1R, MCF2L, MDC1, MEAK7, MED11, MED22, MED29, MEF2C, METTL1, METTL15, METTL23, METTL2B, METTL4, METTL8, MFAP3L, MFNG, MFSD8, MGAT4A, MGME1, MINAR1, MKKS, MKNK1, MLH3, MLYCD, MND1, MOB3A, MOCS3, MORN1, MORN4, MOSMO, MOSPD2, MPPE1, MPST, MPV17L, MRAP2, MRM1, MRPL45, MRTFB, MSH5, MSS51, MTA1, MTFR2, MTHFR, MTHFSD, MTNAP1, MTR, MTRFR, MTX2, MVK, MYH3, MYLK2, MYLK4, MYPN, NAPEPLD, NAV1, NBPF12, NBPF20, NBPF6, NCOA5, NDST3, NECAB3, NEIL3, NEK8, NEMP2, NEURL1B, NFATC2, NIPAL1, NIPAL3, NIPAL4, NKAIN1, NME6, NMNAT1, NOL3, NOS2, NOTCH3, NOVA1, NPAT, NPFFR2, NPHP3, NPIPB11, NPIPB15, NPIPB3, NPIPB4, NPIPB5, NR1I3, NR6A1, NRP1, NRXN3, NSD1, NTN4, NTRK2, NUDT18, NUDT7, NUP62, NUPR1, NUTM2D, NXPH2, OCA2, ODAD4, OLFML2A, OMA1, ONECUT2, OPA3, OPHN1, OPN3, OR2W3, OR51B4, ORAI1, ORAI3, ORC2, OSBPL5, OSCP1, OSGEPL1, PAFAH2, PAK6, PALD1, PALLD, PANK1, PAPLN, PAQR7, PAQR8, PARP9, PARS2, PAX8, PCDH15, PCED1B, PCLO, PCMTD1, PDE1C, PDE7B, PDE9A, PDGFB, PDZD2, PELI3, PER3, PERM1, PFKFB4, PGCKA1, PGPEP1, PHACTR2, PHF20, PHLDB1, PHLDB2, PHLDB3, PHOSPHO2, PIGM, PIGV, PIH1D2, PIK3AP1, PIP4K2B, PITPNM2, PKIA, PKN3, PKP2, PLAC8L1, PLAGL1, PLCE1, PLCH1, PLD1, PLEKHA4, PLEKHA7, PLEKHG2, PLEKHN1, PLPP7, PLXNC1, PMS1, PMS2, POLI, POLL, POLR2J3, PPARA, PPIL6, PPM1H, PPP1R10, PPP1R13L, PPP1R3D, PPP1R3F, PRDM10, PRDM6, PRDM8, PRH1, PRIM1, PRKAA2, PRKACB, PRKCQ, PRR14L, PRUNE1, PSEN1, PTAFR, PTCD2, PTCHD4, PTER, PTK2B, PTPDC1, PTPN22, PTPN3, PTPN9, PTPRE, PTPRR, PUS7L, PWWP3A, PYGO1, PYM1, QRICH2, R3HDM2, RAB24, RAB36, RAB39A, RAB3GAP2, RAB5B, RABL2B, RAD51D, RAD52, RAP1GAP2, RAPGEF3, RAPGEFL1, RASSF2, RASSF4, RBM15B, RBM20, RBM43, RBM46, RBMS2, RBMS3, RELB, REP15, RETREG2, REXO1, RFC4, RFX3, RGMA, RGS14, RGS17, RGS7, RHBDD1, RHBDL2, RHNO1, RHOBTB1, RHOBTB3, RIGI, RIMKLA, RIMS2, RIOX1, RIPK1, RIPOR2, RMI1, RMI2, RNF111, RNF135, RNF144A, RNF146, RNF170, RNF207, RNF213, RNF214, RNF215, RNF34, RNF41, RNFT2, ROBO4, RPA2, RPGRIP1L, RPP14, RPS6KL1, RSKR, RTN4IP1, RUBCN, RUBCNL, RUMY3, RUMY4, RUNX2, SACK1B, SACK1G, SAMD13, SAMD15, SAMD4B, SAPCD1, SARM1, SAYSD1, SBNO2, SCART1, SCG2, SCN2A, SCN8A, SEC22A, SEMA3D, SENP1, SENP8, SETDB2, SGF29, SH3D19, SH3PXD2A, SH3PXD2B, SH3RF3, SH3TC1, SHANK3, SHISA9, SHISAL1, SHLD2, SHROOM4, SIK2, SIM2, SIMC1, SIPA1L3, SIRT3, SIRT5, SLAIN1, SLC16A6, SLC16A7, SLC16A9, SLC17A5, SLC1A1, SLC1A3, SLC22A23, SLC24A1, SLC24A2, SLC25A17, SLC25A43, SLC26A2, SLC28A3, SLC29A2, SLC2A10, SLC2A6, SLC30A4, SLC30A6, SLC33A1, SLC35B4, SLC35E2B, SLC35F3, SLC35G2, SLC36A1, SLC38A4, SLC38A7, SLC44A5, SLC46A1, SLC5A10, SLC66A1, SLC6A15, SLC6A6, SLC7A2, SLC9A8, SLF2, SLFN12L, SLFN5, SLITRK1, SLX4, SLX4IP, SMAD6, SMAD9, SMARCAL1, SMCR8, SMIM14, SMIM20, SMKR1, SNAP29, SNORC, SNTB2, SNX19, SORBS2, SOX10, SOX7, SP2, SPATA32, SPATA7, SPC24, SPEF2, SPESP1, SPMIP4, SPRED3, SPTBN4, SPTBN5, SSC5D, SSH2, SSUH2, ST6GAL1, STAMBPL1, STARD13, STARD8, STAT5B, STEAP3, STK38, STON1, STOX1, STPG4, SULF1, SUOX, SVEP1, SYCP2, SYN3, SYNC, SYNE3, SYNPO, SYT1, SYTL5, TAB1, TADA2A, TAFA3, TANGO6, TANK, TAS2R4, TAS2R5, TBC1D16, TBC1D2, TBC1D3L, TBCEL, TBX19, TCAF1, TCAF2, TCAP, TCEANC2, TCP10L, TDP1, TDRD7, TECPR2, TECTA, TEDC1, TEF, TEK, TERF2, TEX19, TFCP2, TFEB, TGIF2, THBS4, THEM4, THNSL1, THRB, THSD7A, THTPA, TIGAR, TIGD4, TIGD5, TIMM9, TJAP1, TK2, TLCD1, TLCD4-RWDD3, TLR1, TLR5, TMCC1, TMED8, TMEM154, TMEM169, TMEM170B, TMEM177, TMEM185B, TMEM187, TMEM192, TMEM198, TMEM217, TMEM223, TMEM229B, TMEM25, TMEM267, TMEM62, TMEM69, TMOD1, TMOD2, TMPRSS5, TMTC1, TMTC2, TMTC4, TNFAIP1, TNFRSF10A, TNFRSF10C, TNFRSF19, TNFRSF8, TNRC6C, TNS1, TNS3, TOE1, TOM1L2, TOMM40L, TOP3A, TOP3B, TOX2, TPH1, TPTE, TRABD2B, TRAF2, TRAF3IP2, TRAFD1, TRAIP, TRAK2, TRAPPC13, TREH, TRERF1, TRIM16, TRIM2, TRIM38, TRIM39, TRIM46, TRIM56, TRIM62, TRIM66, TRIM69, TRIP11, TRIQK, TRMT10B, TRMT61B, TRPC1, TRPV1, TSEN2, TSGA10, TSTD2, TTBK2, TTC21A, TTC39B, TTC8, TTLL1, TTLL11, TTLL12, TTLL3, TTYH2, TUBD1, TULP3, TWIST2, TXK, UACA, UBAP1L, UBE2QL1, UBE2V2, UBOX5, UCP3, UEVLD, UNC5B, UNC5C, UNK, UNKL, USP20, UVSSA, VANGL1, VASH1, VIPR1, VKORC1L1, VPS54, VSIG10, VSTM2B, VWA3A, WBP1L, WDHD1, WDR31, WDR33, WDR53, WDR59, WDR73, WDR89, WNK4, WNT10B, XIAP, XIRP2, XK, XKR5, XPNPEP3, XRCC2, XYLT1, ZBED8, ZBTB20, ZBTB37, ZBTB4, ZBTB40, ZBTB42, ZBTB47, ZBTB8A, ZC2HC1C, ZC3H10, ZC3H13, ZC3H6, ZC3HC1, ZCCHC24, ZCCHC7, ZCCHC9, ZDHHC6, ZER1, ZFHX2, ZFP62, ZFP64, ZFP90, ZFYVE28, ZHX2, ZIC5, ZKSCAN1, ZKSCAN3, ZMIZ1, ZMYM4, ZNF107, ZNF117, ZNF132, ZNF133, ZNF138, ZNF141, ZNF142, ZNF181, ZNF189, ZNF202, ZNF221, ZNF229, ZNF233, ZNF239, ZNF250, ZNF251, ZNF254, ZNF257, ZNF274, ZNF284, ZNF285, ZNF287, ZNF302, ZNF324, ZNF324B, ZNF334, ZNF346, ZNF347, ZNF362, ZNF391, ZNF396, ZNF404, ZNF41, ZNF415, ZNF425, ZNF429, ZNF431, ZNF438, ZNF439, ZNF440, ZNF454, ZNF469, ZNF470, ZNF471, ZNF483, ZNF485, ZNF486, ZNF490, ZNF491, ZNF493, ZNF502, ZNF514, ZNF517, ZNF518B, ZNF521, ZNF526, ZNF536, ZNF544, ZNF546, ZNF547, ZNF555, ZNF556, ZNF557, ZNF558, ZNF563, ZNF566, ZNF572, ZNF573, ZNF583, ZNF594, ZNF596, ZNF605, ZNF607, ZNF609, ZNF616, ZNF619, ZNF620, ZNF623, ZNF624, ZNF626, ZNF627, ZNF629, ZNF641, ZNF646, ZNF658, ZNF66, ZNF660, ZNF674, ZNF681, ZNF69, ZNF691, ZNF696, ZNF70, ZNF700, ZNF718, ZNF724, ZNF727, ZNF729, ZNF730, ZNF737, ZNF740, ZNF75A, ZNF75D, ZNF76, ZNF761, ZNF763, ZNF764, ZNF766, ZNF772, ZNF774, ZNF775, ZNF786, ZNF79, ZNF793, ZNF8, ZNF804A, ZNF827, ZNF836, ZNF85, ZNF862, ZNF879, ZNF91, ZSCAN16, ZSCAN18, ZSCAN22, ZSCAN26, ZSCAN30, ZSCAN5A, ZSWIM3, ZSWIM4, ZSWIM5, ZYG11B

Column: 41467_2022_34179_MOESM7_ESM.xlsx-Supplementary_Fig_3a-Unnamed_3
Genes (676): ABCA5, ABCD2, ABHD17B, ACTBL2, ACTL10, ACVR2A, ADAMTS1, ADAMTS15, ADAT3, ADM, ADRB2, AGBL3, AHR, AJM1, AKAP5, ALK, ALKBH5, AMH, ANGPTL1, ANKRD10, ANKRD37, ANKS1B, ANXA2R, APOE, AQP3, AREG, ARGLU1, ARL4D, ARL6IP1, ARMC5, ARRDC3, ARRDC4, ASPDH, ATF3, ATOH1, ATOH7, ATP1B1, ATP6V0B, ATP6V0C, AUNIP, AVPI1, AXIN2, B3GNT2, BACC1, BAIAP2L2, BBC3, BCL11A, BCL2A1, BCL2L11, BCL6, BEX2, BMF, BRD2, BRMS1L, BTG1, BTG2, C10orf95, C11orf68, C11orf96, C12orf57, C17orf58, C1QL4, C1QTNF6, C22orf39, C3orf52, C8orf88, CADM2, CAMK2N1, CCDC102B, CCDC71L, CCDC85B, CCDC88C, CCL2, CCN1, CCN2, CCN3, CCNA1, CCNE1, CCNJ, CCNT2, CCSAP, CDH24, CDK5R1, CDKN2D, CEBPA, CEBPB, CEBPD, CENPC, CEP295NL, CEP70, CGRRF1, CHRNA5, CHST7, CIMIP2A, CITED1, CITED2, CITED4, CLDN12, CLDN23, CLDN4, CLDN6, CLDND2, CLK1, CNBD2, CNNM4, CNTF, COL1A1, COMMD3, CPEB2, CSKMT, CSRNP1, CT45A10, CT45A3, CT45A5, CTAG2, CTF1, CXCL2, CXCL3, CYP1B1, CYP51A1, CYTH3, DAPK1, DBR1, DCLK2, DCUN1D3, DDIT4, DDX39B, DDX47, DEDD2, DGAT1, DGCR8, DIPK2A, DLG2, DLX2, DLX5, DMRTA1, DNAJB4, DNAJC25, DNAJC27, DR1, DTNB, DUSP1, EBLN2, EDN1, EFNA1, EFNA3, EFNB1, EFNB2, EGLN1, EGLN3, EGR1, EID3, ELFN1, ELOVL3, EN2, ENPP4, EPAS1, EPB41L5, EPHA5, EPHX3, EPOP, ERICH6, ESM1, EVX2, FABP5, FAM171B, FAM181B, FAM43A, FASTKD5, FBXL15, FBXL3, FBXO33, FBXO8, FEM1C, FGF5, FGFBP1, FKBP14, FKBP1B, FOS, FOSB, FOXC1, FOXD1, FOXF2, FOXG1, FRG2, FRG2C, FSBP, FTL, FUT4, FZD4, FZD7, GADD45B, GAL, GAS1, GATA2, GATA3, GATA6, GBX2, GDF15, GEM, GET4, GIPC3, GJB3, GLRX, GMNN, GNAI1, GNPDA2, GPCPD1, GPER1, GPR146, GPR3, GPR37, GPRASP1, GRHL1, GRPEL2, GSPT2, GXYLT1, H1-10, H2AJ, H2AP, H2AX, H2AZ1, H3-3A, H3-7, HAPSTR1, HCN2, HCST, HDIP1, HERC3, HES1, HES4, HES6, HEXIM1, HEY1, HEY2, HHEX, HIC2, HIPK3, HMGN5, HOXA10, HOXA11, HOXA4, HOXA5, HOXA6, HOXA9, HOXB5, HOXB6, HOXB7, HOXC10, HOXC13, HOXC4, HOXC5, HOXC8, HOXD1, HOXD10, HOXD13, HOXD9, HSD11B1L, HSD3B7, HSPA1A, HSPA1B, HSPA2, HSPA6, HSPB6, HSPH1, HUS1B, HYPK, ID1, IDI1, IER2, IER3, IER5, IER5L, IFIT1, IL11, IL11RA, IL12A, IL33R, IL6, ING1, INSIG1, INSM2, IRF2BPL, IRS2, IRX1, IRX5, ISG15, ISL1, ISOC1, ITPRIP, JAG1, JAG2, JUN, JUNB, JUND, KANSL1, KATNA1, KBTBD6, KBTBD8, KCNE4, KCNK5, KCTD8, KDM3A, KHDRBS3, KIAA2013, KITLG, KLF11, KLF16, KLF4, KLHL11, KLHL15, KLHL21, KLHL31, KMT5B, KREMEN2, KRTAP2-3, KRTAP4-9, KTI12, LACTB, LAGE3, LAMB3, LBH, LCN2, LENG8, LGR4, LHX1, LHX9, LRATD2, LRFN4, LRIG1, LURAP1L, LUZP1, MAB21L1, MACIR, MAD1L1, MAFA, MAFB, MAFF, MAFG, MAGEH1, MAGI3, MAP1LC3B2, MAP3K21, MARCKS, MATN4, MATR3, MB21D2, MC4R, MCPH1, MED26, MESP1, METRNL, MEX3B, MID1IP1, MISP3, MKNK2, MKRN2, MLLT3, MME, MMP13, MOAP1, MRPL34, MRPL41, MRPS24, MSH4, MSL2, MSX2, MT1X, MTMR3, MXD1, MXD4, MXI1, MYC, MYLIP, NAF1, NANOS1, NAP1L2, NAP1L3, NBPF1, NCBP2AS2, NEFL, NEUROG2, NFIL3, NFKBIZ, NHLH2, NICOL1, NKX2-1, NKX2-3, NKX2-4, NKX2-5, NKX3-2, NMB, NME2, NOPCHAP1, NPY1R, NR0B1, NR1D1, NR2F2, NR4A2, NRIP3, NSMCE3, NT5DC3, NUAK2, NUDT10, NUDT11, NUDT4, NXF1, NXPH4, ODC1, OGFRL1, OMP, OR10D3, OR51I1, OSER1, OSR2, OTUD1, OTULIN, OTX1, OXCT2, PANX1, PBDC1, PCDHA13, PCDHA2, PCDHA3, PCDHA5, PCDHA7, PCDHAC1, PCDHGA5, PDXP, PELI1, PELO, PER1, PEX39, PGAP1, PHLDA2, PIP4P2, PITX2, PIWIL2, PLD6, PLEKHF2, PLEKHO2, PLPP3, PMAIP1, PNMA1, PNMT, PNRC1, POLR2A, POMGNT2, POTEG, POTEH, POTEM, POU3F1, POU3F3, PPAT, PPM1D, PPM1N, PPP1R13B, PPP1R2, PPP2R5A, PRDM12, PRDM2, PRKAB2, PRPF18, PRRG2, PRSS27, PSMA1, PSPC1, PTGER4, PTGS2, PTX3, RAB11FIP1, RAB11FIP5, RAB30, RAB33B, RAB8B, RALY, RASD1, RASGEF1B, RASL11A, RBM12, RBM14, RBM15, RBM24, RCL1, RCOR2, RGS16, RGS2, RGS3, RGS4, RHBDL1, RHOB, RHOV, RND3, RNF113A, RNF122, RNF139, RNF144B, RNF19B, RPA4, RPL21, RPL39, RRAGB, RTL5, RTN4R, RYBP, S100Z, S1PR1, SAMD5, SAT1, SBSN, SCML1, SCN1B, SCO2, SDC2, SELENBP1, SEMA6C, SEPTIN1, SERPINE1, SERTAD1, SESN2, SFN, SGK1, SGPP1, SGTB, SIRT1, SIX2, SKI, SLC10A3, SLC15A3, SLC16A1, SLC17A7, SLC2A14, SLC2A3, SLC30A1, SLC30A3, SLC35E4, SLC38A5, SLC40A1, SLC66A2, SLC9A9, SLC9B1, SMAD7, SMIM26, SMOX, SNAI1, SNAI2, SNURF, SNX18, SOCS1, SOCS3, SOCS5, SOCS6, SOD2, SOWAHC, SOX11, SOX13, SOX18, SOX2, SOX4, SOX9, SP6, SPEF1, SPHK1, SPIN3, SPIN4, SPMAP2L, SPP1, SPTY2D1, SREK1, SRRT, SRSF2, SRSF5, STARD4, STC1, SUMO4, SYNGR3, TAC1, TAF5L, TAF9, TAMALIN, TBCC, TCF15, TCHH, TENT5A, TENT5B, TENT5C, TERF2IP, TEX14, THAP11, TICAM2, TIGD3, TIMM23B, TLE1, TLE3, TLNRD1, TMEFF2, TMEM100, TMEM107, TMEM158, TMEM185A, TMEM200B, TMEM201, TMEM74, TMPPE, TMSB10, TMSB15B, TMSB4X, TMT1A, TNFSF9, TOPORS, TP53INP1, TP53INP2, TP53TG3D, TPBG, TPPP3, TPRN, TRAPPC5, TRIAP1, TRIB1, TRIM36, TSPYL2, TSSK6, TTN, TTPA, TUBA1A, TUBB2A, TUBB3, TUBB4B, TUFT1, TUSC1, TVP23C, TXNIP, TYW1B, UBE2D1, UBE2Q2, UBE3D, UBL3, ULBP2, UQCC4, USP2, VAMP2, VASN, VCX, VCX2, VGF, VMO1, WDPCP, WDR47, WDR74, WTAP, XKR6, YPEL2, ZBTB10, ZBTB17, ZBTB34, ZC3H12A, ZCCHC3, ZFP36L1, ZFP36L2, ZHX1, ZIC2, ZMAT3, ZNF184, ZNF211, ZNF235, ZNF256, ZNF263, ZNF280A, ZNF296, ZNF410, ZNF503, ZNF529, ZNF540, ZNF580, ZNF622, ZNF703

Column: 41467_2022_34179_MOESM7_ESM.xlsx-Supplementary_Fig_3a-Unnamed_7
Genes (1422): ABCA10, ABCA9, ABCB4, ABCB5, ABHD15, ABHD18, ABHD8, ABR, ABRAXAS2, ACSF3, ACTR3B, ADAM12, ADCY1, ADCY7, ADPRH, AFAP1L1, AFAP1L2, AFF3, AGGF1, AGO4, AGPAT4, AHRR, AIM2, AK5, AK6, AK7, AK9, ALK, ALPK1, ALPK3, AMDHD1, AMIGO1, AMN1, ANKHD1-EIF4EBP3, ANKMY1, ANKRD13C, ANKRD23, ANKRD26, ANKRD33B, ANKRD44, ANKRD6, ANKS1A, ANKS1B, ANO3, ANTXR2, AOX1, AP3B2, AP4S1, APBA1, APCDD1, APLF, APOBEC3F, APOL3, APPBP2, ARCN1, ARHGAP25, ARHGAP31, ARHGAP6, ARHGEF18, ARVCF, ASAP3, ASB2, ASF1B, ASPM, ASTE1, ASTN2, ASXL2, ATE1, ATF7, ATF7-NPFF, ATG4C, ATL1, ATP10A, ATP10B, ATP10D, ATP7B, ATPSCKMT, AVIL, B3GALT1, B3GALT2, B3GALT6, BAHCC1, BAZ2B, BBOF1, BBS10, BBS12, BICRAL, BIN3, BIRC3, BKGD, BLACAT1, BLOC1S5, BMERB1, BNIPL, BOLA1, BRCA1, BRCA2, BRCC3, BRD3, BRI3BP, BRME1, BTBD2, BTBD8, BTN2A2, C10orf90, C11orf65, C12orf60, C14orf132, C19orf44, C1orf116, C1orf226, C1orf50, C1orf74, C21orf91, C2CD2, C2orf42, C3orf18, C6orf163, C6orf47, C9orf153, CABLES1, CABLES2, CABYR, CALML4, CAMK4, CAMKK2, CARD6, CARD8, CARF, CARNMT1, CASP7, CASP8, CASP8AP2, CAV1, CAVIN4, CBFA2T2, CBX6, CBX7, CCBE1, CCDC125, CCDC146, CCDC25, CCDC30, CCDC32, CCDC62, CCDC71, CCDC90B, CCDC92, CCDC97, CCN4, CD200, CDIP1, CDK6, CDKL1, CDKL5, CDON, CEMIP, CEND1, CENPB, CENPI, CENPQ, CEP126, CEP19, CEP20, CEP57L1, CFAP126, CFAP263, CFAP418, CFAP44, CFAP97, CHAC2, CHAF1A, CHM, CHMP6, CHRM1, CHRNA10, CHST1, CHST12, CHTF8, CHURC1, CIITA, CILK1, CIMIP2C, CLCN3, CLCN4, CLCN5, CLCN6, CLEC2D, CLHC1, CLIP1, CLIP2, CLMB, CLMP, CLOCK, CMTM1, CNOT10, CNR1, CNST, COG2, COG8, COLEC11, COLGALT2, COLQ, COQ5, CORO2A, CORO2B, CPLANE2, CPPED1, CPSF2, CPT1A, CPT2, CRACD, CREB1, CREB3L4, CREB5, CREBL2, CRK, CRMP1, CRYGS, CSNK1G1, CSTF2T, CSTF3, CTNS, CTSK, CTTNBP2, CTXND1, CUTC, CXXC4, CYB5R5, DAPK1, DBT, DCAF10, DCAF4L1, DCAF7, DCAKD, DCBLD2, DCP1B, DDO, DEMA1, DENND11, DENND2A, DENND4B, DENND6A, DEPDC1, DEPDC4, DEPTOR, DFFA, DGCR2, DGKG, DHH, DHTKD1, DHX32, DIPK1A, DIPK1C, DIS3L, DISC1, DIXDC1, DLK2, DNAAF5, DNAH11, DNAI7, DNAJA3, DNAJB14, DNAJB5, DNAJC14, DNAJC16, DNAJC18, DNAJC28, DNAJC30, DNAL4, DNASE1, DNHD1, DNMT3A, DOCK10, DOK3, DOLK, DOP1A, DRC10, DRC3, DRP2, DSN1, DTNA, DTWD1, DTX3L, DUS2, DUSP16, DZANK1, DZIP3, E2F3, E2F5, E2F8, EBAG9, ECHDC3, EDARADD, EDEM3, EDN3, EDNRA, EDNRB, EEF2K, EEF2KMT, EEFSEC, EFR3B, EGFR, EHHADH, EIF2AK2, EIF4EBP2, ELF4, ELOVL2, ELOVL6, EMG1, EML5, ENDOV, ENOX2, ENTPD1, EPHB1, EPM2A, ERBB3, ERCC4, ERICH1, ERMARD, ESCO1, ESCO2, ETAA1, ETV5, ETV6, EVI5L, EXD3, EXO5, EXOC6, EXPH5, FADD, FAF2, FAHD1, FAM111B, FAM114A1, FAM120B, FAM120C, FAM161A, FAM161B, FAM163A, FAM167A, FAM184A, FAM184B, FAM186B, FAM20C, FAM219A, FAM228B, FAM241A, FAM53B, FAM76A, FAM78B, FAM86B1, FAM89A, FARSA, FASTKD1, FAXDC2, FBXL18, FBXL19, FBXO10, FBXO16, FBXO17, FBXO28, FBXO36, FBXO38, FBXO43, FBXO6, FBXW8, FERMT1, FGF1, FGF2, FHOD3, FKRP, FLACC1, FLRT2, FLYWCH1, FOXK1, FOXP4, FPGT, FPGT-TNNI3K, FRK, FRMD4A, FRMD4B, FRMPD4, FSAF1, FYB1, FYCO1, GABPB1, GABRB3, GALNT3, GATA4, GBGT1, GCNT1, GCNT2, GDPGP1, GEMIN7, GEMIN8, GEN1, GFPT2, GGA3, GGACT, GGPS1, GID4, GIMAP2, GJA3, GJA5, GK, GLI2, GNB1L, GOLGA1, GOLGA3, GOLGA5, GOLPH3, GOLPH3L, GOPC, GPANK1, GPR135, GPR157, GPR180, GPR19, GPR63, GPR75, GRAMD2B, GRAMD4, GRAP2, GREB1L, GRIN2D, GSE1, GSKIP, GTF2H2C, GTF2IRD2, GTPBP10, GTPBP2, GUCY1A1, GVQW3, GYG2, HABP4, HARBI1, HCN1, HDAC4, HDX, HEATR5A, HECW2, HEMK2, HEXIM2, HIP1, HIRA, HMG20A, HMGXB4, HNF4G, HOGA1, HOMEZ, HOXA2, HOXD12, HPS6, HPSE2, HS1BP3, HS3ST1, HS6ST1, HSD17B13, HSPA12A, HTR2B, HTR2C, HYLS1, ICA1, IFI44L, IFNLR1, IFT140, IFT70A, IFT81, IGIP, IGSF1, IL15RA, IL17RA, IL17RD, IL22RA1, IL7, IMPG2, INKA2, INSYN2B, INTS3, INTS8, INTU, IP6K3, IPO13, IQANK1, IQCH, IQSEC1, IRAK1BP1, IRAK2, IRAK4, IRF2, JAGN1, JAZF1, JCAD, JHY, JPH1, KAT14, KATNAL2, KATNIP, KAZN, KCNE5, KCNG1, KCNG4, KCNH1, KCNJ10, KCNJ8, KCNMB3, KCNN3, KCNQ4, KCNQ5, KCTD18, KCTD20, KCTD21, KDM4D, KEL, KIAA0040, KIAA0753, KIAA0825, KIAA1143, KIAA1217, KIAA1671, KIAA1755, KICS2, KIF14, KIF24, KIF26B, KIF27, KLF15, KLHDC10, KLHDC8A, KLHL20, KLHL22, KLHL26, KLHL27, KLHL29, KLHL3, KLHL36, KLHL41, KLHL42, KMO, KNSTRN, KNTC1, KRABD5, KRCC1, KRIT1, KYAT1, LACC1, LACTB2, LARP4B, LCA5, LCA5L, LCAT, LDAH, LDB3, LDHC, LDLRAD4, LETM2, LIAT1, LIN52, LIN7A, LIPE, LMBRD2, LMCD1, LMLN, LMX1B, LNP1, LPAR3, LRGUK, LRIF1, LRRC20, LRRC37A2, LRRC39, LRRC4B, LRRC56, LRRC63, LRRC73, LRRC8D, LRRIQ3, LRRK1, LRSAM1, LURAP1, LYPD6, LYRM2, LYST, LZIC, MAK, MAN1C1, MAP3K12, MAPK4, MAPT, MARK4, MASTL, MAVS, MBLAC2, MBNL2, MBTD1, MBTPS2, MCEE, MCF2L, MDC1, MEAK7, MED11, MED22, MED29, MED9, MEF2C, MEIOB, MEIOC, METTL1, METTL15, METTL23, METTL2B, METTL4, MFAP3L, MFSD8, MGME1, MICAL2, MIPOL1, MITD1, MKKS, MLH3, MLYCD, MND1, MOB3A, MOCS3, MORN1, MORN4, MOSPD1, MOSPD2, MPPED2, MPST, MRM1, MRPL45, MS4A7, MSANTD4, MSH5, MSS51, MTAP, MTFR2, MTHFR, MTHFSD, MTNAP1, MTRFR, MVK, MYH3, MYLK4, MYO5C, MYPOP, MYRIP, MYT1, NAA80, NAPEPLD, NAT1, NAV1, NBPF11, NBPF12, NBPF20, NCALD, NCK2, NCOA3, NCOA5, NDOR1, NDST3, NEIL3, NEK10, NEK5, NEK6, NEK8, NEURL1B, NFATC1, NFATC2, NHSL3, NIPAL1, NIPAL2, NLN, NME6, NMNAT1, NMRK1, NMT1, NOX4, NOXRED1, NPAT, NPHP3, NPIPB11, NPIPB15, NPIPB3, NPIPB4, NPIPB5, NR1I3, NRROS, NRTN, NSD1, NUDT18, NUDT7, NUP37, NUP62, NUTM2D, ODAD4, OGDH, OMA1, ONECUT2, OPA3, OPHN1, OPN3, OR1F1, OR2W3, OR51B4, OR7D2, ORAI1, ORAI3, ORC2, ORC3, OSBP2, OSBPL5, OSGEPL1, OTUB2, PAFAH2, PAIP2B, PALB2, PALD1, PALLD, PANK1, PAPLN, PAQR7, PAQR8, PARP9, PARS2, PAX8, PCTP, PCYT1A, PDE6D, PDE7B, PDE9A, PDIK1L, PDPK1, PELI3, PER3, PEX11A, PFKFB4, PGCKA1, PGPEP1, PHACTR2, PHF20, PHLDB1, PHLDB2, PHLDB3, PHOSPHO2, PID1, PIERCE2, PIGA, PIGBOS1, PIGM, PIH1D2, PKD1L1, PKD2, PKIA, PLAC8L1, PLAGL1, PLCE1, PLCH1, PLD1, PLEKHA7, PLEKHG1, PLEKHG2, PLLP, PLPP6, PLSCR4, PMCH, PMS1, PMS2, PNLIPRP3, POC5, POLD3, POLI, POLL, PPARA, PPARD, PPM1F, PPM1K, PPP1R10, PPP1R13L, PRDM10, PRDM16, PRELID3A, PRIM1, PRKAA2, PRKAB1, PRKACB, PRKCZ, PRLR, PROM1, PRR14L, PRR5L, PRRG1, PRUNE1, PSCA, PTCD1, PTCD2, PTCHD4, PTER, PTGDR2, PTGIS, PTK2B, PTPDC1, PTPN3, PTPN9, PTPRE, PTPRR, PUDP, PURB, PUS10, PUS7L, PWWP3A, PYGO1, PYM1, QRICH1, R3HDM2, RAB11FIP4, RAB27B, RAB29, RAB36, RAB3GAP2, RAB40A, RAB40B, RAB5B, RAB7B, RAB9B, RAD51D, RAD52, RADIL, RAG1, RAI14, RALGPS2, RAP1GAP2, RAPGEFL1, RARB, RASD2, RASEF, RASGRP1, RASSF2, RASSF4, RB1, RBM12B, RBM15B, RBM20, RBM43, RBMS3, RELB, REP15, REXO1, RFC4, RFFL, RFT1, RFTN2, RFX3, RGMA, RGS17, RGS20, RHBDD1, RHBDL2, RHNO1, RHOBTB1, RHOBTB3, RIBC2, RIC8B, RIGI, RIMBP3, RIMS2, RIPK1, RMI1, RMI2, RNF111, RNF135, RNF144A, RNF146, RNF170, RNF185, RNF19A, RNF213, RNF214, RNF24, RNF34, RNF41, RNF43, RNFT2, RPA2, RPGRIP1L, RPP14, RPP38, RPS6KL1, RRH, RSF1, RSKR, RSPH3, RTKN2, RTN4IP1, RTN4RL1, RTP4, RUBCNL, RUFY1, RUMY1, RUMY4, RWDD2A, S1PR3, SACK1G, SAMD15, SAPCD1, SARM1, SAYSD1, SBNO2, SCD5, SCN2A, SDHAF4, SEC22A, SELPLG, SEMA3D, SENP8, SETDB2, SETMAR, SGF29, SGK3, SGO1, SH2B2, SH2D2A, SH3D19, SH3PXD2A, SH3PXD2B, SH3TC1, SHC4, SHISAL1, SHLD2, SHROOM4, SIK2, SIMC1, SIPA1L3, SIRPA, SIRT5, SLAIN1, SLC10A5, SLC16A2, SLC16A5, SLC16A6, SLC16A7, SLC17A5, SLC17A6, SLC1A1, SLC22A1, SLC22A23, SLC24A1, SLC24A3, SLC24A5, SLC25A13, SLC25A17, SLC25A34, SLC25A43, SLC26A2, SLC29A2, SLC2A10, SLC2A12, SLC30A4, SLC30A6, SLC33A1, SLC35B3, SLC35B4, SLC35E2B, SLC35F1, SLC35G2, SLC37A1, SLC38A1, SLC38A7, SLC43A2, SLC44A5, SLC45A1, SLC46A1, SLC46A3, SLC5A3, SLC66A1, SLC6A15, SLC6A16, SLC6A6, SLC7A2, SLC7A4, SLC9A8, SLC9C1, SLCO4C1, SLF2, SLFN5, SLITRK3, SLX4, SLX4IP, SMAD9, SMARCAL1, SMC1B, SMCR8, SMIM10L2A, SMIM10L2B, SMKR1, SMPX, SNAP29, SNORC, SNPH, SNRNP40, SNTB1, SNTB2, SNX10, SNX19, SORBS2, SOX7, SP2, SPATA12, SPATA7, SPC24, SPECC1L, SPEG, SPESP1, SPMIP4, SPTSSA, SRGAP3, SSPN, ST6GAL1, ST6GALNAC2, STAMBPL1, STARD13, STAT5B, STEAP3, STK31, STK38, STK40, STN1, STON1, STOX1, STRIP2, STUM, STX12, STX5, STYK1, SUOX, SVIL, SYCP2, SYNC, SYNE3, SYNM, SYNPO, SYT1, SYT12, SYT16, SYT17, SYTL3, SYTL5, TAB1, TADA2A, TAF2, TANGO6, TANK, TAS2R10, TAS2R3, TAS2R4, TAS2R5, TATDN3, TBC1D10A, TBC1D14, TBC1D16, TBC1D24, TBC1D25, TBC1D31, TBCEL, TBL1X, TBX19, TCAF1, TCAF2, TCEANC2, TCP10L, TCP11L2, TDP1, TDRD7, TECPR2, TECTA, TEF, TERF2, TEX19, TFAP4, TFCP2, TFEB, TFEC, TGIF2, THAP5, THEM4, THEMIS2, THNSL1, THRB, THTPA, TIAM2, TIGAR, TIGD2, TIGD4, TIGD5, TIGD7, TIMM9, TJAP1, TLR1, TLR2, TLR5, TMCC1, TMCC2, TMCC3, TMED8, TMEM150C, TMEM154, TMEM169, TMEM170B, TMEM177, TMEM185B, TMEM186, TMEM187, TMEM192, TMEM203, TMEM217, TMEM223, TMEM229B, TMEM242, TMEM267, TMEM42, TMEM53, TMEM60, TMEM86A, TMOD1, TMOD2, TMTC2, TMTC4, TNFAIP1, TNFRSF19, TNFRSF1B, TNS1, TNS3, TOE1, TOM1L2, TOMM40L, TOP3A, TOP3B, TOR4A, TOX2, TPTE, TRAF1, TRAF2, TRAF3IP2, TRAFD1, TRAIP, TRAPPC13, TREH, TRERF1, TRIM2, TRIM38, TRIM39, TRIM4, TRIM56, TRIM62, TRIM65, TRIM66, TRIM69, TRIP11, TRMT10B, TRMT13, TRMT61B, TRMT9B, TRPC1, TRPM1, TRPM2, TRPV1, TSEN2, TSG101, TSGA10, TSHZ3, TSTD2, TTBK2, TTC21A, TTC33, TTC34, TTC39A, TTC39B, TTC8, TTI1, TTLL1, TTLL11, TTLL12, TUBD1, TULP3, UACA, UBAP1L, UBE2V2, UBE3B, UBOX5, UCK1, UEVLD, UGT2B7, UNC5C, UNKL, USO1, USP20, USP30, USP40, USP51, VASH1, VASH2, VAX2, VEPH1, VPS33A, WBP1L, WBP4, WDCP, WDHD1, WDR31, WDR33, WDR53, WDR59, WDR5B, WDR73, WDR89, WDR93, WIPF1, WIPF3, WNT10B, XIAP, XK, XKR3, XKR9, XPC, XRCC2, XRCC4, XYLT1, ZBED3, ZBED5, ZBED8, ZBED8L, ZBTB22, ZBTB37, ZBTB40, ZBTB42, ZBTB47, ZBTB8A, ZC3H10, ZC3H11B, ZC3H12C, ZC3H6, ZC3HC1, ZCCHC10, ZCCHC24, ZCCHC7, ZCCHC9, ZDHHC6, ZER1, ZFHX2, ZFP14, ZFP2, ZFP41, ZFP62, ZFP64, ZFP69, ZFP69B, ZFP90, ZFPM2, ZFYVE28, ZGLP1, ZHX2, ZIK1, ZKSCAN1, ZKSCAN3, ZKSCAN7, ZMIZ1, ZMYM4, ZNF107, ZNF114, ZNF117, ZNF132, ZNF133, ZNF135, ZNF138, ZNF140, ZNF141, ZNF142, ZNF181, ZNF189, ZNF2, ZNF202, ZNF208, ZNF221, ZNF223, ZNF229, ZNF233, ZNF239, ZNF250, ZNF251, ZNF253, ZNF254, ZNF257, ZNF268, ZNF274, ZNF28, ZNF280B, ZNF284, ZNF285, ZNF287, ZNF302, ZNF311, ZNF324, ZNF324B, ZNF334, ZNF33A, ZNF346, ZNF347, ZNF362, ZNF367, ZNF37A, ZNF391, ZNF396, ZNF404, ZNF41, ZNF425, ZNF426, ZNF429, ZNF431, ZNF438, ZNF439, ZNF440, ZNF441, ZNF446, ZNF470, ZNF474, ZNF480, ZNF483, ZNF485, ZNF486, ZNF490, ZNF491, ZNF497, ZNF502, ZNF510, ZNF514, ZNF517, ZNF518B, ZNF525, ZNF526, ZNF544, ZNF546, ZNF547, ZNF555, ZNF556, ZNF557, ZNF558, ZNF563, ZNF565, ZNF566, ZNF569, ZNF572, ZNF573, ZNF583, ZNF585A, ZNF594, ZNF596, ZNF605, ZNF607, ZNF609, ZNF610, ZNF616, ZNF619, ZNF620, ZNF623, ZNF624, ZNF626, ZNF627, ZNF629, ZNF641, ZNF646, ZNF653, ZNF658, ZNF66, ZNF674, ZNF681, ZNF691, ZNF696, ZNF70, ZNF700, ZNF701, ZNF713, ZNF724, ZNF730, ZNF737, ZNF740, ZNF747, ZNF75A, ZNF75D, ZNF76, ZNF761, ZNF763, ZNF764, ZNF766, ZNF772, ZNF774, ZNF775, ZNF776, ZNF786, ZNF79, ZNF790, ZNF8, ZNF813, ZNF814, ZNF816, ZNF836, ZNF85, ZNF853, ZNF862, ZNF875, ZNF879, ZNF91, ZNF93, ZSCAN16, ZSCAN22, ZSCAN26, ZSCAN30, ZSCAN31, ZSWIM3, ZSWIM4, ZYG11B
